Paper: PMC6627084
Gene lists read by software from the paper's tables and supplementary files (Rummagene). Names were converted to human gene symbols, whatever the organism studied; row order is not kept.

Column: cancers-11-00809.nxml--Gene
Caption: tissue with the custom panel revealed rare variants in candidate genes in nine cases (**Table 3**)  Overview of variants of unknown significance in candidate genesATRXFGFR1FHGPTHIST1H3BOGDHLPCK2PDHBTET1
Genes (9): SDHA, SDHAF2, FH, SDHB, SDHC, TMEM127, NF1, RET, SDHD
